Gene lists read by software from the paper's tables and supplementary files (Rummagene). Names were converted to human gene symbols, whatever the organism studied; row order is not kept.

Genes (6): DLAT DLD DLST KRT1 MYH7 OGDH
Column: 41467_2024_52792_MOESM1_ESM.pdf-0-Gene

Paper: PMC11436768
